Paper: PMC6704584
Source: Rummagene, which extracts columns of genes from supplementary tables. Genes are given as human symbols even where the study used another organism, and not in the table's order.

Column: etm-18-03-2001.nxml--Drug_targets
Caption: The score for the interaction of monoamine oxidase A with CHEMBL14355 (harmine) was 0.52 (**Table III**)  Predicted targets of the drugs identified from the STITCH databaseEllipticineTOP2ATOP2BTP53CYP1A1MDM2CYP1B1CYP3A4CYP1A2CASP7CYP2C19FulvestrantESR1ESR2CYP19A1ARPGRTFF1PRLCCND1IGF1RRB1S-cortisolCYP11B1Azidothymidine (zidovudine)CCL18RFXANKCHEMBL14355MAOA
Genes (24): CCND1, TOP2B, CCL18, RFXANK, PRL, ESR1, CYP3A4, CYP1B1, CYP11B1, TOP2A, RB1, MDM2, TP53, TFF1, CYP1A1, PGR, MAOA, CYP19A1, AR, CYP2C19, CASP7, IGF1R, ESR2, CYP1A2
